Paper: PMC7488427 (part 2 of 3)
Source: Rummagene, which extracts columns of genes from supplementary tables. Genes are given as human symbols even where the study used another organism, and not in the table's order.

Column: 12943_2020_1259_MOESM4_ESM.xlsx-Sheet1-source_gene
Caption: assessed by IHC with lack of overexpression defined as IHC scores 0 or 1 [2**4**]  Additional file 4: Table S4. 1425 host genes and 12 circRNAs that were contained in the darkred module
Genes (685): ABCA1, ABCC1, ABCC11, ABCC5, ACBD6, ACTN4, ACVR2A, ACYP2, ADAM17, ADGRA3, ADGRE5, ADGRL3, ADPGK, AFF4, AGAP1, AGFG1, AGTPBP1, AHNAK, AIMP2, AKAP13, AKAP6, AKAP7, AKR1E2, ALDH3A2, ALKBH5, ALMS1, AMOTL1, ANKAR, ANKH, ANKIB1, ANKRA2, ANKRD12, ANKRD30A, AOPEP, AP3B1, APLF, APP, APPL1, AQR, ARFGAP3, ARFGEF3, ARHGAP10, ARHGAP24, ARHGAP26, ARHGAP35, ARHGAP6, ARID4B, AS3MT, ASAP1, ASH1L, ATAD1, ATAD2B, ATG4C, ATL3, ATP8B1, ATP8B4, ATR, ATRNL1, ATXN10, AXIN1, AZIN1, B3GALNT2, BANP, BARD1, BAZ1A, BBS9, BCL11B, BIRC6, BMP2K, BMP7, BNC2, BRAF, BRIP1, BRWD1, BRWD3, BZW2, C19orf38, C2CD3, CACUL1, CADM1, CAMKMT, CAMSAP2, CAPG, CAPN15, CAPRIN2, CARD6, CARF, CATSPERE, CATSPERT, CCDC126, CCDC134, CCDC148, CCDC171, CCDC40, CCNF, CD109, CD163, CD163L1, CD44, CDC42BPB, CDCP1, CDK13, CDK8, CDYL, CELSR1, CEMIP2, CEP192, CEP350, CEP78, CEP85, CFAP43, CFAP44, CGNL1, CHD2, CHD7, CHD9, CHMP4A, CHST15, CLASP2, CLEC16A, CLHC1, CLIP4, CLK4, CMTM7, CNKSR3, CNOT1, CNOT11, CNTROB, COG7, COL14A1, COPG1, CPED1, CPQ, CREB3L1, CREB3L2, CREB5, CREBRF, CTCF, CTNNA1, CYP1B1, DAP3, DCP2, DDX42, DDX6, DEF6, DENND4A, DENND4C, DGKE, DHPS, DHTKD1, DLAT, DLG1, DMXL1, DNAAF9, DNAH14, DNAI4, DNAJC1, DNAJC5, DNASE2, DNTTIP2, DOCK1, DOCK11, DPY19L4, DPYD, DST, DTNB, DUS1L, DYNC1H1, DYNC2H1, DYNC2I1, DYNC2LI1, ECE1, EDIL3, EEFSEC, EFCAB13, EFCAB6, EHBP1, EHD1, EHMT1, EIF2A, EIF2AK2, EIF2AK4, EIF2B1, EIF3A, EIF3H, EIF5, ELF1, ELF2, ELL2, EML5, EMSY, ENTPD4, EP300, EPB41L2, EPHX1, ERBB2, ERC1, ERP44, ERRFI1, ESCO1, ESRP1, ETV6, EXOC4, EXOC5, EXOC6B, EYA3, FADS2, FAF1, FAM114A2, FAM117B, FAM13B, FAM228B, FAM53B, FARP2, FARSB, FAT3, FBXL3, FBXL4, FBXO7, FBXW7, FER, FKBP5, FLVCR1, FNDC3A, FNTA, FOXK2, FSIP1, GAB1, GALK2, GARIN1A, GCN1, GCNT1, GFPT1, GGNBP2, GINM1, GLCCI1, GLIS3, GMDS, GNB4, GNE, GOLPH3, GON4L, GPBP1, GPHN, GRB10, GRHL2, GRHPR, GSDMC, GUSB, HDAC9, HDLBP, HEATR1, HEATR5B, HELZ, HERC1, HERPUD1, HFM1, HGSNAT, HIPK3, HIVEP2, HK1, HLA-A, HMGCLL1, HNRNPD, HNRNPUL1, HPCAL1, HYCC2, HYKK, IDH2, IFFO1, IFT81, IGF2R, IGLL5, ILF3, IMMP2L, INO80, INSR, INTU, INVS, IPO11, IQSEC1, ITCH, ITGA9, ITGBL1, ITPR2, ITSN2, KANSL1L, KAT6A, KAT6B, KATNA1, KATNAL1, KCMF1, KCNC4, KDM1A, KDM3B, KDM4C, KHDRBS1, KIAA1217, KIF13A, KIF20B, KIFAP3, KL, KLHL2, KLHL24, KLK6, KMT2C, KMT2E, KMT5B, KRIT1, KRT23, KSR1, L2HGDH, LAMTOR2, LARP1B, LCA5, LDLR, LMTK2, LNX1, LPIN2, LRBA, LRP11, LRRC4C, LRRK2, LSM14A, LUC7L, LYN, LYPLAL1, MAGI1, MAGI3, MAN1A2, MAOB, MAP3K21, MAP3K4, MAP4K3, MAPK8, MAPK9, MARCHF7, MAT2B, MBNL2, MCTP1, MDH1, MED13, MED23, METTL6, MFAP3, MFF, MFSD6, MFSD8, MGA, MID2, MIGA1, MIPOL1, MON2, MORN2, MPPED2, MROH1, MRPL30, MTIF2, MTR, MVP, MYH9, MYO6, MYO9A, MYO9B, N4BP1, N4BP2L2, NALCN, NAV3, NBEAL1, NBN, NCOA6, NCOR1, NECAP2, NEDD4, NF1, NFATC1, NFATC2, NFATC3, NFIX, NFXL1, NIPBL, NLK, NMRAL1, NNT, NONO, NOTCH3, NPAT, NPHP1, NPNT, NR2C2, NSD1, NSD2, NSMCE2, NUDCD3, NUP210L, OMA1, OPHN1, ORC4, OSBPL2, OSBPL3, PAFAH1B2, PAK1, PAN3, PARP4, PARP8, PATJ, PCCA, PCDHA6, PCMTD1, PCSK6, PDE4B, PDE5A, PDE8A, PDHX, PDK3, PDLIM5, PDS5A, PGLS, PGPEP1, PGS1, PHACTR4, PHC3, PHF20, PHIP, PICALM, PILRB, PLA2G4A, PLCL2, PLPP1, POFUT3, POLR2A, POLR3C, PPA2, PPFIA1, PPIA, PPIL4, PPM1B, PPP1CB, PPP1R21, PPP1R9A, PPP2CA, PPP3CA, PPP3CC, PPP4R1, PPP4R3B, PPWD1, PRKAA1, PRKAR1B, PRKG1, PRPS1, PSMD5, PSMD6, PTBP2, PTBP3, PTK2, PTP4A2, PTPN14, PTPN4, PTPRT, PZP, RABGAP1, RAD21, RANBP9, RASAL2, RBBP8, RBL1, RBM33, RBM39, RBM47, RBP7, RC3H2, RCL1, REPS1, REV3L, RGS12, RGS22, RHBDD1, RICTOR, RIF1, RMC1, RNF13, RNF213, RNF220, RNGTT, ROBO1, ROCK2, ROR2, RPAP2, RPE, RPRD2, RPS6KC1, RREB1, RSBN1L, RSL1D1, RTN1, RTTN, SACS, SAMD4A, SANBR, SAV1, SAXO6, SBF2, SCAF8, SCFD2, SCLT1, SDCCAG8, SDF4, SEC24A, SEC31A, SEC61A1, SEMA3C, SEMA3D, SEPTIN10, SEPTIN9, SFMBT2, SFSWAP, SH3KBP1, SH3RF1, SHANK2, SHPRH, SIK3, SIN3A, SIPA1L3, SIRT5, SKIL, SLC12A7, SLC22A3, SLC25A16, SLC25A26, SLC25A32, SLC39A10, SLC39A9, SLC43A1, SLC6A6, SLC7A6, SLC9A6, SLC9D1, SMARCD1, SMG7, SMYD3, SNRPB2, SNX14, SNX27, SNX30, SNX6, SOX6, SP1, SP100, SP3, SPATA13, SPATA7, SPEN, SPIDR, SPSB1, SRCAP, SRSF4, ST3GAL5, STIM1, STK11, STK3, STK4, STON1-GTF2A1L, STXBP4, SVIL, SWT1, SYN3, SYNCRIP, SYNE2, TADA2A, TANC1, TARS2, TARS3, TAX1BP1, TBC1D1, TBC1D31, TBC1D5, TBCEL, TDG, TDRD3, TEP1, TET1, TEX9, TFDP2, TGFBRAP1, TIMMDC1, TM7SF3, TMEM106B, TMEM131, TMEM131L, TMEM161B, TMEM165, TMEM184B, TMEM184C, TMEM245, TMEM268, TMEM38A, TMEM41B, TMEM71, TMTC2, TNK2, TNRC6B, TOLLIP, TP53BP1, TRA2A, TRAPPC9, TRIP12, TSNAX, TTC13, TTC6, TTC7A, TTLL1, TUBGCP3, TUT4, TUT7, TXNDC11, UACA, UBAP2, UBC, UBE2K, UBE3D, UBL3, UBQLN1, UBR5, UBXN7, UCHL5, UGGT1, UHRF2, UNC13B, UNK, UQCRC2, USP25, USP32, USP33, USP34, USP4, USP54, UTRN, VANGL1, VCAN, VMP1, VPS13B, VPS13C, VPS13D, VPS50, VRK2, WDPCP, WDR20, WDR26, WDR7, WNK1, WWC3, XPNPEP3, XPO6, YLPM1, YTHDC2, ZBTB35, ZC3H14, ZC3HC1, ZCCHC17, ZCCHC2, ZCCHC4, ZFYVE1, ZKSCAN1, ZMIZ1, ZMYM4, ZMYND11, ZNF124, ZNF148, ZNF248, ZNF292, ZNF577, ZNF585B, ZNF608, ZNF638, ZNF652, ZNF66, ZNF780B, ZNF79, ZNF814, ZSCAN26, ZSWIM4, ZSWIM5, ZSWIM6, ZYX, ZZEF1

Column: 12943_2020_1259_MOESM4_ESM.xlsx-Sheet1-symbol
Caption: assessed by IHC with lack of overexpression defined as IHC scores 0 or 1 [2**4**]  Additional file 4: Table S4. 1425 host genes and 12 circRNAs that were contained in the darkred module
Genes (691): ABCA1, ABCC1, ABCC11, ABCC5, ACBD6, ACTN4, ACVR2A, ACYP2, ADAM17, ADGRA3, ADGRE5, ADGRL3, ADPGK, AFF4, AGAP1, AGFG1, AGTPBP1, AHNAK, AIMP2, AKAP13, AKAP6, AKAP7, AKR1E2, ALDH3A2, ALKBH5, ALMS1, AMOTL1, ANKAR, ANKH, ANKIB1, ANKRA2, ANKRD12, ANKRD30A, AOPEP, AP3B1, APLF, APP, APPL1, AQR, ARFGAP3, ARFGEF3, ARHGAP10, ARHGAP24, ARHGAP26, ARHGAP35, ARHGAP6, ARID4B, AS3MT, ASAP1, ASB3, ASH1L, ATAD1, ATAD2B, ATG4C, ATL3, ATP8B1, ATP8B4, ATR, ATRNL1, ATXN10, AXIN1, AZIN1, B3GALNT2, BANP, BARD1, BAZ1A, BBS9, BCL11B, BIRC6, BMP2K, BMP7, BNC2, BRAF, BRIP1, BRWD1, BRWD3, BZW2, C19orf38, C2CD3, CACUL1, CADM1, CAMKMT, CAMSAP2, CAPG, CAPN15, CAPRIN2, CARD6, CARF, CATSPERE, CATSPERT, CCDC126, CCDC134, CCDC148, CCDC171, CCDC40, CCNF, CD109, CD163, CD163L1, CD44, CDC42BPB, CDCP1, CDK13, CDK8, CDYL, CELSR1, CEMIP2, CEP192, CEP350, CEP78, CEP85, CFAP43, CFAP44, CGNL1, CHD2, CHD7, CHD9, CHMP4A, CHST15, CLASP2, CLEC16A, CLHC1, CLIP4, CLK4, CMTM7, CNKSR3, CNOT1, CNOT11, CNTROB, COG7, COL14A1, COPG1, CPED1, CPQ, CREB3L1, CREB3L2, CREB5, CREBRF, CTCF, CTNNA1, CYP1B1, DAP3, DCP2, DDX42, DDX6, DEF6, DENND4A, DENND4C, DGKE, DHPS, DHTKD1, DLAT, DLG1, DMXL1, DNAAF9, DNAH14, DNAI4, DNAJC1, DNAJC5, DNASE2, DNTTIP2, DOCK1, DOCK11, DPY19L4, DPYD, DST, DTNB, DUS1L, DYNC1H1, DYNC2H1, DYNC2I1, DYNC2LI1, ECE1, EDIL3, EEFSEC, EFCAB13, EFCAB6, EHBP1, EHD1, EHMT1, EIF2A, EIF2AK2, EIF2AK4, EIF2B1, EIF3A, EIF3H, EIF5, ELF1, ELF2, ELL2, EML5, EMSY, ENTPD4, EP300, EPB41L2, EPHX1, ERBB2, ERC1, ERP44, ERRFI1, ESCO1, ESRP1, ETV6, EXOC4, EXOC5, EXOC6B, EYA3, FADS2, FAF1, FAM114A2, FAM117B, FAM13B, FAM228B, FAM53B, FARP2, FARSB, FAT3, FBXL3, FBXL4, FBXO7, FBXW7, FER, FKBP5, FLVCR1, FNDC3A, FNTA, FOXK2, FSIP1, GAB1, GALK2, GARIN1A, GCN1, GCNT1, GFPT1, GGNBP2, GINM1, GLCCI1, GLIS3, GMDS, GNB4, GNE, GOLPH3, GON4L, GPBP1, GPHN, GRB10, GRHL2, GRHPR, GSDMC, GUSB, HDAC9, HDLBP, HEATR1, HEATR5B, HELZ, HERC1, HERPUD1, HFM1, HGSNAT, HIPK3, HIVEP2, HK1, HLA-A, HMGCLL1, HNRNPD, HNRNPUL1, HPCAL1, HYCC2, HYKK, IDH2, IFFO1, IFT81, IGF2R, IGLL5, ILF3, IMMP2L, INO80, INSR, INTU, INVS, IPO11, IQSEC1, ITCH, ITGA9, ITGBL1, ITPR2, ITSN2, KANSL1L, KAT6A, KAT6B, KATNA1, KATNAL1, KCMF1, KCNC4, KDM1A, KDM3B, KDM4C, KHDRBS1, KIAA1217, KIF13A, KIF20B, KIFAP3, KL, KLHL2, KLHL24, KLK6, KMT2C, KMT2E, KMT5B, KRIT1, KRT23, KSR1, L2HGDH, LAMTOR2, LARP1B, LCA5, LDLR, LMTK2, LNX1, LPIN2, LRBA, LRP11, LRRC4C, LRRK2, LSM14A, LUC7L, LYN, LYPLAL1, MAGI1, MAGI3, MAN1A2, MAOB, MAP3K21, MAP3K4, MAP4K3, MAPK8, MAPK9, MAT2B, MBNL2, MCTP1, MDH1, MED13, MED23, METTL6, MFAP3, MFF, MFSD6, MFSD8, MGA, MID2, MIGA1, MIPOL1, MON2, MORN2, MPPED2, MROH1, MRPL30, MT-ATP6, MT-ATP8, MT-CO1, MT-CYB, MT-ND1, MT-ND2, MT-ND4, MT-ND5, MTIF2, MTR, MVP, MYH9, MYO6, MYO9A, MYO9B, N4BP1, N4BP2L2, NALCN, NAV3, NBEAL1, NBN, NCOA6, NCOR1, NECAP2, NEDD4, NF1, NFATC1, NFATC2, NFATC3, NFIX, NFXL1, NIPBL, NLK, NMRAL1, NNT, NONO, NOTCH3, NPAT, NPHP1, NPNT, NR2C2, NSD1, NSD2, NSMCE2, NUDCD3, NUP210L, OMA1, OPHN1, ORC4, OSBPL2, OSBPL3, PAFAH1B2, PAK1, PAN3, PARP4, PARP8, PATJ, PCCA, PCDHA6, PCMTD1, PCSK6, PDE4B, PDE5A, PDE8A, PDHX, PDK3, PDLIM5, PDS5A, PGLS, PGPEP1, PGS1, PHACTR4, PHC3, PHF20, PHIP, PICALM, PILRB, PLA2G4A, PLCL2, PLPP1, POFUT3, POLR2A, POLR3C, PPA2, PPFIA1, PPIA, PPIL4, PPM1B, PPP1CB, PPP1R21, PPP1R9A, PPP2CA, PPP3CA, PPP3CC, PPP4R1, PPP4R3B, PPWD1, PRKAA1, PRKAR1B, PRKG1, PRPS1, PSMD5, PSMD6, PTBP2, PTBP3, PTK2, PTP4A2, PTPN14, PTPN4, PTPRT, PZP, RABGAP1, RAD21, RANBP9, RASAL2, RBBP8, RBL1, RBM33, RBM39, RBM47, RBP7, RC3H2, RCL1, REPS1, REV3L, RGS12, RGS22, RHBDD1, RICTOR, RIF1, RMC1, RNF13, RNF213, RNF220, RNGTT, ROBO1, ROCK2, ROR2, RPAP2, RPE, RPRD2, RPS6KC1, RREB1, RSBN1L, RSL1D1, RTN1, RTTN, SACS, SAMD4A, SANBR, SAV1, SAXO6, SBF2, SCAF8, SCFD2, SCLT1, SDCCAG8, SDF4, SEC24A, SEC31A, SEC61A1, SEMA3C, SEMA3D, SFMBT2, SFSWAP, SH3KBP1, SH3RF1, SHANK2, SHPRH, SIK3, SIN3A, SIPA1L3, SIRT5, SKIL, SLC12A7, SLC22A3, SLC25A16, SLC25A26, SLC25A32, SLC39A10, SLC39A9, SLC43A1, SLC6A6, SLC7A6, SLC9A6, SLC9D1, SMARCD1, SMG7, SMYD3, SNRPB2, SNX14, SNX27, SNX30, SNX6, SOX6, SP1, SP100, SP3, SPATA13, SPATA7, SPEN, SPIDR, SPSB1, SRCAP, SRSF4, ST3GAL5, STIM1, STK11, STK3, STK4, STON1-GTF2A1L, STXBP4, SVIL, SWT1, SYN3, SYNCRIP, SYNE2, TADA2A, TANC1, TARS2, TARS3, TAX1BP1, TBC1D1, TBC1D31, TBC1D5, TBCEL, TDG, TDRD3, TEP1, TET1, TEX9, TFDP2, TGFBRAP1, TIMMDC1, TM7SF3, TMEM106B, TMEM131, TMEM131L, TMEM161B, TMEM165, TMEM184B, TMEM184C, TMEM245, TMEM268, TMEM38A, TMEM41B, TMEM71, TMTC2, TNK2, TNRC6B, TOLLIP, TP53BP1, TRA2A, TRAPPC9, TRIP12, TSNAX, TTC13, TTC6, TTC7A, TTLL1, TUBGCP3, TUT4, TUT7, TXNDC11, UACA, UBAP2, UBC, UBE2K, UBE3D, UBL3, UBQLN1, UBR5, UBXN7, UCHL5, UGGT1, UHRF2, UNC13B, UNK, UQCRC2, USP25, USP32, USP33, USP34, USP4, USP54, UTRN, VANGL1, VCAN, VMP1, VPS13B, VPS13C, VPS13D, VPS50, VRK2, WDPCP, WDR20, WDR26, WDR7, WNK1, WWC3, XPNPEP3, XPO6, YLPM1, YTHDC2, ZBTB35, ZC3H14, ZC3HC1, ZCCHC17, ZCCHC2, ZCCHC4, ZFYVE1, ZKSCAN1, ZMIZ1, ZMYM4, ZMYND11, ZNF124, ZNF148, ZNF248, ZNF292, ZNF577, ZNF585B, ZNF608, ZNF638, ZNF652, ZNF66, ZNF780B, ZNF79, ZNF814, ZSCAN26, ZSWIM4, ZSWIM5, ZSWIM6, ZYX, ZZEF1

Column: 12943_2020_1259_MOESM2_ESM.xlsx-Sheet1-source_gene
Caption: PR expression should less than 1% of tumor cells nuclei by immunohistochemistry (IHC), while HER**2**  Additional file 2: Table S2. 1200 differentially expressed circRNAs between 5 paired TNBC tissues
Genes (812): ABCA1, ABCA10, ABCA6, ABCA8, ABCC1, ABCC11, ABCC5, ACACB, ACBD6, ACER2, ACTN4, ACVR2A, ACYP2, ADAM17, ADGRA3, ADGRE5, ADGRF5, ADGRL3, ADPGK, AFF1, AFF4, AGAP1, AGFG1, AGTPBP1, AHNAK, AIMP2, AK5, AKAP11, AKAP12, AKAP13, AKAP6, AKAP7, AKR1E2, ALDH1A2, ALDH3A2, ALKBH5, ALMS1, AMOTL1, AMY2B, ANK2, ANKAR, ANKH, ANKIB1, ANKRA2, ANKRD12, ANKRD30A, ANO2, AOPEP, AOX1, AP3B1, APBB2, APLF, APP, APPL1, AQR, ARFGAP3, ARFGEF3, ARHGAP10, ARHGAP24, ARHGAP26, ARHGAP35, ARHGAP6, ARID4B, AS3MT, ASAP1, ASH1L, ATAD1, ATAD2, ATAD2B, ATG4C, ATL3, ATP8B1, ATP8B4, ATR, ATRNL1, ATXN10, AXIN1, AZIN1, B3GALNT2, B3GNT7, BANP, BARD1, BAZ1A, BBS9, BCL11B, BIRC6, BMAL2, BMP2K, BMP7, BNC2, BRAF, BRIP1, BRWD1, BRWD3, BZW2, C19orf38, C2CD3, CACHD1, CACUL1, CADM1, CAMKMT, CAMSAP2, CAPG, CAPN15, CAPRIN2, CARD6, CARF, CATSPERE, CATSPERT, CCDC126, CCDC134, CCDC148, CCDC158, CCDC171, CCDC40, CCNB1, CCNF, CD109, CD163, CD163L1, CD36, CD44, CDC42BPB, CDCA7, CDCP1, CDK13, CDK8, CDYL, CELSR1, CEMIP2, CEP192, CEP350, CEP78, CEP85, CFAP43, CFAP44, CGNL1, CHD2, CHD7, CHD9, CHMP4A, CHRDL1, CHST15, CLASP2, CLEC16A, CLHC1, CLIP4, CLK4, CMTM7, CNKSR3, CNOT1, CNOT11, CNTROB, COG7, COL11A1, COL14A1, COL1A1, COPG1, CPED1, CPQ, CREB3L1, CREB3L2, CREB5, CREBRF, CRIM1, CTCF, CTNNA1, CYP1B1, DAP3, DCP2, DDX42, DDX6, DEF6, DENND2A, DENND4A, DENND4C, DGKE, DHPS, DHTKD1, DLAT, DLC1, DLG1, DMD, DMXL1, DNA2, DNAAF9, DNAH14, DNAI4, DNAJC1, DNAJC5, DNASE2, DNTTIP2, DOCK1, DOCK11, DPY19L4, DPYD, DST, DTL, DTNB, DUS1L, DYNC1H1, DYNC2H1, DYNC2I1, DYNC2LI1, EBF1, ECE1, EDIL3, EEFSEC, EFCAB13, EFCAB6, EGFR, EGLN3, EHBP1, EHD1, EHMT1, EIF2A, EIF2AK2, EIF2AK4, EIF2B1, EIF3A, EIF3H, EIF5, ELF1, ELF2, ELL2, EML5, EMSY, ENAH, ENTPD4, EP300, EPB41L2, EPHX1, ERBB2, ERBB4, ERC1, ERP44, ERRFI1, ESCO1, ESR1, ESRP1, ETV6, EXOC4, EXOC5, EXOC6B, EYA3, EZH2, FADS2, FAF1, FAM114A2, FAM117B, FAM13B, FAM228B, FAM53B, FARP2, FARSB, FAT3, FBXL3, FBXL4, FBXL7, FBXO7, FBXW7, FER, FGFR1, FKBP5, FLVCR1, FNDC3A, FNTA, FOSB, FOXK2, FSIP1, FTO, GAB1, GALK2, GARIN1A, GAS2L3, GCN1, GCNT1, GDI2, GFPT1, GFRA1, GGNBP2, GINM1, GLCCI1, GLI3, GLIS3, GMDS, GNAI1, GNB4, GNE, GOLPH3, GON4L, GPBP1, GPHN, GRB10, GRHL2, GRHPR, GSDMC, GUSB, H1-1, HDAC9, HDLBP, HEATR1, HEATR5B, HELZ, HERC1, HERC2, HERPUD1, HFM1, HGSNAT, HIPK3, HIVEP2, HK1, HLA-A, HMGCLL1, HNRNPD, HNRNPUL1, HPCAL1, HYCC1, HYCC2, HYKK, IDH2, IFFO1, IFT81, IGF2R, IGLL5, IL33, IL6ST, ILF3, IMMP2L, INO80, INSR, INTU, INVS, IPO11, IQSEC1, ISM1, ITCH, ITGA9, ITGBL1, ITPR2, ITSN2, KANSL1L, KAT6A, KAT6B, KATNA1, KATNAL1, KCMF1, KCNC4, KDM1A, KDM1B, KDM3B, KDM4C, KHDRBS1, KHDRBS3, KIAA1217, KIF13A, KIF15, KIF20B, KIF26B, KIFAP3, KL, KLHL13, KLHL2, KLHL24, KLK6, KMT2C, KMT2E, KMT5B, KNL1, KRIT1, KRT23, KSR1, L2HGDH, LAMTOR2, LAPTM4B, LARP1B, LCA5, LDB2, LDLR, LIFR, LMNB1, LMTK2, LNX1, LPIN2, LRBA, LRP11, LRRC4C, LRRK2, LSM14A, LUC7L, LYN, LYPLAL1, MAGI1, MAGI3, MAN1A2, MAOB, MAP3K21, MAP3K4, MAP4K3, MAPK8, MAPK9, MARCHF7, MAT2B, MBNL2, MCTP1, MDH1, MED13, MED23, METTL6, MFAP3, MFF, MFSD6, MFSD8, MGA, MID2, MIGA1, MIPOL1, MLYCD, MME, MON2, MORN2, MPPED2, MROH1, MRPL30, MTHFD1L, MTIF2, MTR, MVP, MYBL2, MYH11, MYH9, MYO6, MYO9A, MYO9B, N4BP1, N4BP2L2, NALCN, NAV3, NBEAL1, NBN, NCOA6, NCOR1, NECAP2, NEDD4, NEIL3, NF1, NFATC1, NFATC2, NFATC3, NFIB, NFIX, NFXL1, NIPBL, NLK, NMRAL1, NNT, NONO, NOTCH3, NPAT, NPHP1, NPNT, NR2C2, NR3C2, NSD1, NSD2, NSMCE2, NTRK2, NUDCD3, NUP210L, NUSAP1, OMA1, OPHN1, ORC4, OSBPL2, OSBPL3, PAFAH1B2, PAK1, PAN3, PARD3B, PARP4, PARP8, PATJ, PCCA, PCDHA6, PCMTD1, PCSK6, PDE1C, PDE3B, PDE4B, PDE5A, PDE7B, PDE8A, PDHX, PDK1, PDK3, PDLIM5, PDS5A, PEAR1, PECAM1, PGLS, PGPEP1, PGS1, PHACTR4, PHC3, PHF20, PHIP, PHLDB2, PICALM, PIK3C2G, PILRB, PIP4K2B, PLA2G4A, PLCL1, PLCL2, PLEKHH2, PLIN4, PLPP1, POFUT3, POLI, POLQ, POLR2A, POLR3C, PPA2, PPARG, PPFIA1, PPIA, PPIL4, PPM1B, PPP1CB, PPP1R16B, PPP1R21, PPP1R9A, PPP2CA, PPP3CA, PPP3CC, PPP4R1, PPP4R3B, PPWD1, PREX2, PRKAA1, PRKAR1B, PRKG1, PRPS1, PSMD5, PSMD6, PSME4, PTBP2, PTBP3, PTK2, PTN, PTP4A2, PTPN13, PTPN14, PTPN4, PTPRM, PTPRT, PZP, RAB5IF, RABGAP1, RAD21, RANBP17, RANBP9, RASAL2, RBBP8, RBL1, RBM33, RBM39, RBM47, RBP7, RC3H2, RCL1, REPS1, RERE, REV3L, RGS12, RGS22, RHBDD1, RICTOR, RIF1, RMC1, RNF13, RNF180, RNF213, RNF220, RNGTT, ROBO1, ROCK2, ROR2, RPAP2, RPE, RPN2, RPRD2, RPS6KC1, RREB1, RSBN1L, RSL1D1, RTN1, RTTN, RUNX1T1, SACS, SAMD4A, SAMD5, SANBR, SAV1, SAXO6, SBF2, SCAF8, SCFD2, SCLT1, SDCCAG8, SDF4, SEC24A, SEC31A, SEC61A1, SEMA3C, SEMA3D, SEPTIN10, SEPTIN9, SETBP1, SFMBT2, SFSWAP, SH3D19, SH3KBP1, SH3RF1, SHANK2, SHPRH, SIK3, SIN3A, SIPA1L3, SIRT5, SKA3, SKIL, SLC12A7, SLC22A3, SLC25A16, SLC25A26, SLC25A32, SLC39A10, SLC39A9, SLC43A1, SLC6A6, SLC7A6, SLC9A6, SLC9D1, SLIT2, SMARCD1, SMC6, SMG7, SMYD3, SNRK, SNRPB2, SNX14, SNX27, SNX30, SNX6, SORBS1, SOX6, SP1, SP100, SP3, SPATA13, SPATA6, SPATA7, SPEN, SPIDR, SPSB1, SRCAP, SRSF4, SSBP2, ST3GAL5, STIM1, STK11, STK3, STK4, STON1-GTF2A1L, STXBP4, SVEP1, SVIL, SWT1, SYN3, SYNCRIP, SYNE2, TADA2A, TANC1, TARBP1, TARS2, TARS3, TAX1BP1, TBC1D1, TBC1D31, TBC1D5, TBCEL, TDG, TDRD3, TEK, TEP1, TET1, TEX9, TFDP2, TFPI, TGFBR2, TGFBR3, TGFBRAP1, THRB, TIMMDC1, TLL1, TM7SF3, TMEM106B, TMEM131, TMEM131L, TMEM161B, TMEM165, TMEM184B, TMEM184C, TMEM245, TMEM268, TMEM38A, TMEM41B, TMEM71, TMTC1, TMTC2, TNK2, TNRC6B, TOLLIP, TP53BP1, TPO, TRA2A, TRAPPC9, TRIP12, TSHZ2, TSNAX, TTC13, TTC6, TTC7A, TTLL1, TUBGCP3, TUT4, TUT7, TXNDC11, UACA, UBAP2, UBC, UBE2C, UBE2K, UBE3D, UBL3, UBQLN1, UBR5, UBXN7, UCHL5, UGGT1, UHRF2, UNC13B, UNK, UQCRC2, USP25, USP32, USP33, USP34, USP4, USP54, UTRN, VANGL1, VCAN, VMP1, VPS13B, VPS13C, VPS13D, VPS50, VRK2, WDPCP, WDR20, WDR26, WDR7, WNK1, WWC3, XPNPEP3, XPO6, YLPM1, YTHDC2, ZBTB35, ZBTB46, ZC3H14, ZC3HC1, ZCCHC17, ZCCHC2, ZCCHC4, ZFYVE1, ZKSCAN1, ZMIZ1, ZMYM4, ZMYND11, ZNF124, ZNF148, ZNF248, ZNF292, ZNF483, ZNF577, ZNF585B, ZNF608, ZNF638, ZNF652, ZNF66, ZNF780B, ZNF79, ZNF814, ZSCAN26, ZSWIM4, ZSWIM5, ZSWIM6, ZYX, ZZEF1

Column: 12943_2020_1259_MOESM3_ESM.xlsx-Sheet1-id
Caption: normal tissues to perform high-throughput circRNA sequencing as previously described [26]. A total of 27,**3**  Additional file 3: Table S3. 1609 differentially expressed host coding genes between 5 paired TNBC tissues
Genes (1581): A2M, A2ML1, AADAC, AASS, ABAT, ABCA10, ABCA5, ABCA6, ABCA8, ABCA9, ABCB1, ABCC9, ABLIM1, ABTB2, ACACB, ACADL, ACADS, ACADSB, ACADVL, ACER2, ACKR1, ACKR5, ACO1, ACOT7, ACOX2, ACSBG1, ACSM5, ACSS2, ACTG2, ACVR1C, ADAM22, ADAMDEC1, ADAMTS1, ADAMTS14, ADAMTS15, ADAMTS5, ADCY5, ADCY9, ADCYAP1R1, ADGRA2, ADGRB3, ADGRF4, ADGRF5, ADGRL4, ADH1B, ADH4, ADIPOQ, ADRA1A, ADRA2A, ADRB1, ADRB2, AFAP1L1, AFAP1L2, AFF1, AGR3, AGTR1, AK5, AK7, AKAP11, AKAP12, ALAD, ALB, ALDH1A2, ALDH2, ALDH6A1, ALPK2, ALX3, ALX4, ALYREF, AMIGO2, AMOTL2, AMPD3, AMY2B, ANGPT4, ANGPTL5, ANGPTL7, ANK2, ANKFN1, ANKRD29, ANKRD34C, ANKRD36C, ANKRD40, ANLN, ANO1, ANO2, ANXA9, AOC3, AOX1, AP1S3, APBA2, APBB2, APCDD1, APH1A, APOB, APOC1, APOLD1, AQP1, AQP7, ARAP3, AREG, ARF4, ARHGAP11A, ARHGAP20, ARHGAP22, ARHGAP23, ARHGAP31, ARHGEF15, ARHGEF25, ARID5B, ARL4A, ARMC3, ARPC1B, ARRB1, ART4, ASF1B, ASPA, ASPM, ASPN, ASPNAT, ASTN1, ASXL3, ATAD2, ATF7, ATIC, ATOH8, ATP1A2, ATP1B2, ATP1B3, ATP2B4, ATP6V0B, ATP7B, AUNIP, AURKA, AURKB, AVPR2, B3GNT7, BAK1, BCAM, BCL2, BCL6B, BGN, BICRAL, BIRC5, BLM, BMAL2, BMERB1, BMP4, BMP8A, BMX, BOC, BPIFA1, BRCA2, BSN, BTG2, BTNL9, BUB1, BUB1B, BYSL, C11orf24, C14orf132, C14orf180, C16orf89, C17orf58, C1QTNF6, C1QTNF9, C1QTNF9B, C1orf115, C5orf46, C7, C8orf34, CA3, CA4, CA9, CABP1, CACHD1, CACNA1B, CACNA2D1, CACNA2D2, CACNA2D3, CACNB4, CADM2, CADM3, CALCOCO1, CALCOCO2, CALML3, CAMP, CAPN11, CAPN6, CAPS, CASC3, CASP14, CASP5, CASQ2, CAV1, CAV2, CAVIN2, CBLN1, CBS, CBX2, CBX6, CBX7, CCDC158, CCDC167, CCDC170, CCDC178, CCDC3, CCDC69, CCDC78, CCDC8, CCDC85A, CCL13, CCL14, CCL16, CCL20, CCL25, CCL28, CCL7, CCL8, CCM2L, CCN1, CCN4, CCNA2, CCNB1, CCNB2, CCNE1, CCNE2, CCNG2, CCNQ, CCR1, CCR7, CCR8, CCT3, CCT5, CCT6A, CCZ1B, CD300LG, CD302, CD34, CD36, CD38, CD52, CD68, CD80, CD86, CD93, CD99L2, CDC20, CDC25A, CDC25C, CDC45, CDC6, CDC7, CDCA2, CDCA3, CDCA5, CDCA7, CDCA8, CDH20, CDH23, CDH5, CDK1, CDKN1C, CDKN2A, CDKN3, CDO1, CDON, CDT1, CEL, CEMIP, CENPA, CENPE, CENPF, CENPI, CENPL, CENPM, CENPN, CENPO, CENPU, CENPW, CEP170B, CEP55, CEP68, CFAP46, CFAP69, CFD, CFL1, CFTR, CHAC1, CHAC2, CHCHD2, CHEK1, CHL1, CHML, CHPF, CHRDL1, CHRNB2, CHST6, CIDEA, CIDEC, CILP2, CIP2A, CIT, CKAP2, CKAP2L, CKAP4, CKMT2, CKS2, CLDN1, CLDN11, CLDN14, CLDN5, CLDN6, CLEC14A, CLEC3B, CLEC5A, CLEC7A, CLIC3, CLIC5, CLSPN, CLSTN2, CNIH2, CNN1, CNR1, CNTFR, CNTN3, COL10A1, COL11A1, COL11A2, COL17A1, COL1A1, COL24A1, COL25A1, COL2A1, COL4A6, COL5A2, COL6A6, COL9A3, COLGALT1, COMP, COPE, CORO2B, CORO7-PAM16, COX6B1, COX8A, COXFA4, COXFA4L2, COXFA4L3, CPA4, CPA6, CPE, CPEB1, CRB1, CRIM1, CRTAP, CSAD, CSAG1, CSAG2, CSN3, CSPG4, CSRNP3, CST1, CSTB, CT83, CTHRC1, CTNNA3, CTPS1, CTSB, CTSD, CTSL, CTSV, CTSZ, CTTNBP2, CX3CL1, CXCL10, CXCL11, CXCL12, CXCL14, CXCL2, CXCL8, CXCL9, CXCR4, CYB5D1, CYBA, CYBRD1, CYGB, CYP2A6, CYP2A7, CYP2U1, CYP3A4, CYP4A11, CYP4B1, CYP4F12, CYP4F22, CYP4X1, CYTH3, CYYR1, DAB1, DAD1, DCAF13, DCUN1D3, DDR2, DDX39A, DEFB132, DEK, DENND2A, DEPDC1, DEPDC1B, DEPP1, DES, DIAPH3, DIPK2B, DIRAS3, DIXDC1, DKK1, DKK2, DLC1, DLGAP5, DLK1, DLK2, DLL4, DMD, DNA2, DNAAF5, DNAH17, DNAH6, DNAH7, DNAJB4, DNAJC18, DNAJC5B, DNAJC9, DNAL1, DNALI1, DOC2B, DONSON, DPP3, DPP6, DPT, DPY19L2, DPYSL2, DRAP1, DRC3, DSCAML1, DTL, DTX1, DYNC2I2, E2F1, E2F8, EBF1, EBF2, EBF3, ECSCR, ECT2, EDN2, EDN3, EDNRB, EEF1AKMT4, EEPD1, EGFL7, EGFLAM, EGFR, EGLN3, EGR1, EHD2, EIF6, ELOB, ELOVL2, EMCN, ENAH, ENO1, ENPP2, EPAS1, EPB42, EPHB2, EPHX2, EPS8, EPYC, ERBB4, ERCC6L, ERG, ERICH3, ERMN, ESAM, ESM1, ESPL1, ESR1, EXO1, EZH1, EZH2, F10, F11R, F12, F3, F8, FABP4, FAM107A, FAM110D, FAM111B, FAM124A, FAM13A, FAM13C, FAM149A, FAM161B, FAM162B, FAM180B, FAM47E, FANCA, FANCB, FANCI, FAP, FASTKD4, FAXDC2, FBLN5, FBXL15, FBXL20, FBXL7, FBXO32, FCER1G, FCGBP, FCGR1A, FCGR2A, FCGR3A, FEN1, FGF1, FGF10, FGF14, FGF2, FGFR1, FHL1, FHL5, FLT4, FLVCR2, FMO2, FMOD, FN1, FOS, FOSB, FOXG1, FOXI2, FOXM1, FOXN3, FOXO1, FPR3, FREM1, FRMD1, FRMPD2, FRY, FTL, FTO, FUT7, FXYD1, FZD4, FZD8, G0S2, GABBR2, GABRA2, GABRA3, GABRQ, GALNT14, GALNT15, GALNT16, GALNT8, GALR1, GAPDH, GAS2L3, GAS7, GBP5, GCNT3, GDF10, GDI2, GEN1, GFRA1, GFUS, GID4, GIMAP1, GIMAP8, GINS1, GINS4, GIPC1, GJB2, GJB6, GLDN, GLI3, GLRA3, GLYAT, GNAI1, GNAL, GNG5, GOLGA8M, GPD1, GPD1L, GPER1, GPIHBP1, GPR146, GPR19, GPR88, GPRASP1, GPRASP2, GPRC5A, GPSM2, GPT2, GPX3, GRIA1, GRIA2, GRIA4, GRIK3, GRIN2B, GRPR, GSN, GSTM2, GSTM3, GSTM5, GTF3A, GTPBP4, GTSE1, GUK1, GYG2, H1-1, H1-2, H1-4, H1-5, H1-6, H2AC11, H2AC12, H2AC13, H2AC14, H2AC16, H2AC17, H2AC25, H2AC4, H2AC7, H2AC8, H2AX, H2AZ1, H2BC1, H2BC10, H2BC11, H2BC12, H2BC13, H2BC14, H2BC15, H2BC17, H2BC18, H2BC26, H2BC3, H2BC4, H2BC5, H2BC6, H2BC7, H2BC8, H3C1, H3C10, H3C11, H3C12, H3C13, H3C14, H3C15, H3C7, H3C8, H4C11, H4C12, H4C13, H4C14, H4C3, H4C4, H4C8, H4C9, HAPLN1, HAS3, HASPIN, HBA1, HBEGF, HCAR1, HCN2, HDAC5, HEPACAM, HERC2, HES6, HEY1, HEY2, HIP1, HJURP, HLF, HMCN2, HMGA1, HMGB2, HMGB3, HMGCS2, HMMR, HOGA1, HOMER3, HORMAD1, HOXA2, HOXA4, HOXA5, HOXB3, HOXB4, HOXC11, HOXC12, HOXC13, HOXD8, HPDL, HPSE2, HPX, HS3ST2, HS3ST4, HSD17B13, HSD17B6, HSDL2, HSP90AA1, HSPA12A, HSPB6, HSPB7, HSPE1, HTATIP2, HTN1, HTR3A, HYCC1, IBSP, ICOS, ID4, IDO1, IGDCC4, IGF1R, IGF2, IGF2BP1, IGF2BP3, IGFBP4, IGFBP6, IGIP, IGSF1, IGSF10, IGSF6, IL21R, IL2RA, IL33, IL4I1, IL6ST, INA, INHBA, INMT, INSYN2B, IQCJ, IQGAP3, IRAG1, IRAK1, IRS1, ISG15, ISLR2, ISM1, ITGA3, ITGA7, ITIH3, ITIH5, ITM2A, ITPA, ITPR1, ITSN1, JAM2, JAM3, JPT1, JTB, KANK3, KBTBD12, KCNA3, KCNA4, KCNB1, KCNH5, KCNIP2, KCNJ10, KCNJ3, KCNJ6, KCNK1, KCNK3, KCNMB1, KCTD12, KDELR3, KDM1B, KDR, KHDRBS3, KIAA0319, KIAA0408, KIF11, KIF13B, KIF14, KIF15, KIF18A, KIF18B, KIF1A, KIF20A, KIF23, KIF26A, KIF26B, KIF2C, KIF4A, KIFC1, KIT, KLB, KLF15, KLF2, KLF4, KLHDC1, KLHDC8A, KLHL13, KLHL29, KLHL3, KLHL30, KLHL31, KLK3, KNL1, KNSTRN, KPNA2, KRT14, KRT16, KRT222, KRT6A, KRT75, KRT80, KRT81, KRT86, KY, LACRT, LAD1, LALBA, LAMA2, LAMA3, LAMA4, LAMB2, LAMP3, LANCL2, LAPTM4B, LAPTM5, LARP6, LDB2, LDB3, LEP, LEPR, LHCGR, LHFPL6, LHX6, LIFR, LILRB4, LIMK1, LIMS2, LIPE, LLGL2, LMNB1, LMNB2, LMO3, LMOD1, LMX1A, LOC102723475, LOC127814297, LPL, LRP1, LRRC15, LRRC2, LRRC38, LRRC43, LRRN3, LRRN4CL, LSM4, LSR, LTBP2, LTBP4, LYPD6, LYRM1, LYRM9, LYVE1, LYZ, LZTS3, MAB21L1, MAD2L1, MAEL, MAGEA11, MAGEA12, MAGEA2, MAGEA2B, MAGEA3, MAGEA4, MAGEA6, MAGED1, MAGI2, MAMDC2, MAOA, MAP1LC3C, MAP2K6, MAP3K20, MAPK13, MAPT, MAST4, MATN2, MCAM, MCC, MCM10, MCM2, MCM4, MCM5, MCM6, MCM7, MDGA2, MED13L, MEIS1, MEIS2, MELK, MEOX1, MEOX2, MFAP2, MFSD12, MGAT3, MIF, MKI67, MKRN3, MLXIPL, MLYCD, MMD, MME, MMP1, MMP11, MMP12, MMP13, MMP16, MMP24, MMP28, MMP7, MMP9, MMRN1, MMRN2, MMS22L, MND1, MOB3B, MOCS1, MPDZ, MPP2, MPP7, MRAP, MRPL12, MRPL13, MRPL14, MRPS12, MRPS17, MRTFB, MS4A12, MS4A15, MSLN, MSR1, MTARC1, MTERF2, MTFR2, MTHFD1L, MTHFD2, MTMR10, MTURN, MUC6, MUSTN1, MXRA7, MYBL2, MYCT1, MYH11, MYLK, MYOC, MYOCD, MYOM1, MYRIP, MYZAP, NAALAD2, NATD1, NBPF1, NCAPG, NCAPG2, NCAPH, NDC80, NDN, NDUFA1, NDUFA13, NDUFS3, NDUFS5, NDUFS6, NEIL3, NEK10, NEK2, NEK6, NETO1, NEURL1B, NFE2L3, NFIB, NIBAN1, NKAIN2, NKAPL, NKX2-2, NKX3-2, NME1, NME2, NME5, NMNAT2, NMU, NNAT, NOP10, NOP56, NOTCH4, NOVA1, NPR1, NPY2R, NR2F1, NR3C1, NR3C2, NR4A1, NR4A2, NR5A2, NRG1, NRG2, NRP1, NRXN1, NTRK2, NTRK3, NUAK1, NUCLEOLIN, NUDT1, NUF2, NUSAP1, NWD2, NXPH3, NXPH4, NYAP1, ODAM, ODC1, OIP5, OLAH, OLR1, OPN3, OR2B6, ORC1, ORC6, ORMDL3, OTC, P4HA3, PACC1, PAGE2, PAK3, PALM, PALM2AKAP2, PALMD, PAMR1, PANX1, PANX2, PAQR4, PARD3B, PARP1, PARPBP, PARVA, PAX6, PBK, PCDH18, PCDH19, PCDH8, PCDHB11, PCDHB13, PCK1, PCLAF, PCNA, PCOLCE2, PCSK2, PCSK5, PDE1B, PDE1C, PDE2A, PDE3A, PDE3B, PDE7B, PDE8B, PDGFA, PDK1, PDK2, PDK4, PDZD2, PDZD4, PDZK1, PDZK1IP1, PDZRN3, PEAK1, PEAR1, PECAM1, PEDS1-UBE2V1, PENK, PER1, PERP, PFDN2, PFKFB1, PFKFB3, PGAP4, PGAP6, PGK1, PGM5, PGR, PHF21B, PHLDB1, PHLDB2, PI15, PI16, PIEZO2, PIF1, PIK3AP1, PIK3C2B, PIK3C2G, PIK3C3, PILRA, PIMREG, PIP4K2B, PITX1, PKD1L1, PKHD1L1, PKIA, PKM, PKMYT1, PLA2G2A, PLAAT3, PLAAT5, PLAC9, PLAT, PLAU, PLAUR, PLCH2, PLCL1, PLCXD3, PLD5, PLEKHH2, PLIN1, PLIN2, PLIN4, PLIN5, PLK1, PLK4, PLOD1, PLP1, PLPP4, PLSCR4, PLXNA4, PLXNB3, PMCH, PMP2, PNMA8C, PNP, PNPLA2, PNPLA7, POLI, POLQ, POLR2J, POMC, POP1, POSTN, POU3F2, POU4F1, PPARG, PPM1D, PPP1CA, PPP1R12B, PPP1R14A, PPP1R14B, PPP1R16B, PPP1R1A, PPP4C, PRAME, PRC1, PRDM16, PRDX4, PREX2, PRG4, PRICKLE2, PRIMA1, PRKAR2B, PRKN, PROKR1, PRPH, PRR11, PRR27, PRR29, PRSS33, PRXL2A, PSAT1, PSCA, PSMB5, PSME2, PSME4, PSMG3, PSRC1, PTGER3, PTGS2, PTHLH, PTN, PTPN13, PTPN21, PTPN7, PTPRB, PTPRG, PTPRM, PTPRQ, PTPRS, PTTG1, PUF60, PURA, PYCR1, PYGM, QPCT, RAB30, RAB31, RAB5IF, RACGAP1, RAD51, RAD51AP1, RAD54L, RAI14, RAI2, RALGPS2, RAMP2, RANBP17, RAPGEF3, RAPGEF4, RASA4, RASA4B, RASIP1, RASL12, RASSF9, RBMS2, RBMS3, RBP4, RBPMS, RCC1, RCC2, RCOR2, RDH5, RECK, RECQL4, RELN, RELT, RERE, RERGL, RGS5, RHBDL3, RHCG, RHOB, RHOJ, RIC3, RIMS4, RIPK2, RNASE4, RNF125, RNF157, RNF180, RNFT2, ROBO4, RP1, RPN2, RPS10-NUDT3, RRM2, RSPO3, RTKN2, RUMY2, RUMY4, RUNDC3B, RUNX1T1, RXFP1, RXRG, S100A11, S100A2, S100A7, S100A7A, S100A8, S100A9, S100P, S1PR1, SAA1, SAA2, SAA2-SAA4, SACK1D, SAMD5, SAMD8, SASH1, SAT1, SBSN, SCARA5, SCGB1D2, SCGB2A2, SCN11A, SCN2B, SCN3A, SCN4A, SCN4B, SCN7A, SCUBE1, SCUBE2, SDC1, SEC61B, SEC61G, SEMA3G, SEMA6D, SEPHS2, SESN3, SETBP1, SGCG, SGK2, SGO1, SGO2, SH3BGRL2, SH3BP5, SH3D19, SHCBP1, SHE, SHMT2, SHROOM4, SIK2, SIX2, SIX4, SKA1, SKA3, SLAMF8, SLC12A8, SLC14A2, SLC16A1, SLC16A3, SLC16A7, SLC17A7, SLC19A3, SLC20A1, SLC24A1, SLC25A18, SLC25A19, SLC25A27, SLC25A39, SLC25A5, SLC26A3, SLC27A2, SLC2A1, SLC2A14, SLC2A4, SLC2A5, SLC35A2, SLC35G2, SLC39A7, SLC3A2, SLC4A4, SLC5A12, SLC5A7, SLC5A8, SLC6A4, SLC7A1, SLC7A10, SLC7A2, SLC7A4, SLC7A5, SLC7A7, SLCO1B1, SLIT2, SLIT3, SMAD3, SMARCA2, SMC4, SMC6, SMG6, SMIM10L2A, SMOC2, SMYD1, SNCAIP, SNCG, SNRK, SNRPA1, SNRPB, SNRPC, SNRPG, SNTB2, SNX33, SNX8, SOCS2, SORBS1, SOX11, SOX17, SOX5, SOX7, SPAG5, SPARCL1, SPATA18, SPATA6, SPC24, SPC25, SPDYC, SPP1, SPRY1, SPRY2, SPTBN1, SPTBN4, SPX, SRARP, SRL, SRPK1, SSBP2, SSR4, SSTR1, ST3GAL4, ST6GALNAC6, STAB2, STAG3, STARD9, STAT1, STAT5A, STAT5B, STC2, STIL, STK32B, STMN1, STON1, STXBP1, SULT1A3, SUV39H2, SVEP1, SYN2, SYNDIG1, SYNE3, SYNM, SYNPO2, SYTL4, SYTL5, TACC1, TACC3, TACR1, TAGLN2, TALDO1, TAP1, TARBP1, TARS1, TAT, TBC1D9, TBX15, TBX3, TCP11L2, TDO2, TDRD12, TEDC1, TEF, TEK, TERT, TFEC, TFPI, TFPI2, TFRC, TGFBR2, TGFBR3, THBD, THRA, THRB, THRSP, THSD1, THSD4, THSD7A, TICRR, TIE1, TIMM17A, TIMM23, TIMP4, TJP1, TK1, TLL1, TLL2, TLN2, TLX1, TM4SF18, TMC3, TMED9, TMEM123, TMEM132C, TMEM132E, TMEM147, TMEM150C, TMEM171, TMEM178A, TMEM220, TMEM221, TMEM238L, TMEM265, TMEM39A, TMEM45A, TMIGD3, TMSB10, TMSB15A, TMT1A, TMTC1, TNFRSF12A, TNFSF13B, TNIP3, TNMD, TNN, TNNT3, TNS1, TNS2, TNXB, TOP2A, TP63, TPI1, TPO, TPRG1, TPX2, TRABD2B, TRARG1, TRHDE, TRIM59, TRIP13, TROAP, TRPA1, TSHZ1, TSHZ2, TSLP, TSPAN7, TTBK2, TTC28, TTK, TTYH3, TUBA1C, TUBB, TUBB3, TXN, TXNDC5, TXNIP, TYMP, TYMS, TYROBP, UBD, UBE2C, UBE2S, UBE2T, UBL5, UCP1, UFC1, UHRF1, ULBP1, ULBP2, UMODL1, UNC13C, UNC5C, UQCRH, USHBP1, USP30, VAMP2, VEGFD, VIPR1, VIPR2, VIT, VKORC1, VSIG2, VSTM4, VWC2, VWF, WDR62, WNK4, WNT7B, WSCD1, WSCD2, XIRP1, XKR4, YBX1, YKT6, YWHAH, ZBED2, ZBTB44, ZBTB46, ZCCHC24, ZFHX4, ZFP42, ZHX3, ZIC1, ZIC4, ZNF106, ZNF334, ZNF367, ZNF385D, ZNF423, ZNF480, ZNF483, ZNF560, ZNF695, ZNF716, ZNF724, ZNF728, ZPLD1, ZWINT
